Gene lists read by software from the paper's tables and supplementary files (Rummagene). Names were converted to human gene symbols, whatever the organism studied; row order is not kept.

Genes (440): ABCB1, ABCB11, ABHD18, ABLIM2, ABRA, ACP2, ACSBG1, ACTR10, ADAMTS20, ADCY9, ADGB, ADGRV1, ADH1C, ADIPOQ, AGO2, AJAP1, ALDH1L1, ALPG, ALX4, ANKFY1, ANKRD2, ANKRD40, ANKRD49, AQP2, ARFGEF1, ARID1B, ARID5B, ARMH3, ATG16L2, ATG5, ATM, ATOSA, ATP11B, ATP1A2, ATP1B2, ATP7A, AUTS2, AZIN1, B3GLCT, B3GNT5, BAALC, BBX, BCAT2, BMP4, BRAT1, BTF3L4, BTK, C21orf91, C5AR1, C5orf15, CA11, CACNA1B, CADM1, CAPZB, CASD1, CCDC110, CCDC178, CCL8, CCNA1, CCT4, CD55, CDC27, CDC73, CDKAL1, CDKN1B, CDKN2AIP, CEBPD, CERKL, CFAP53, CHD9, CHMP1A, CLCA1, CLDN10, CLPX, CLSPN, CMKLR2, CNBP, CNOT4, CNTRL, COL11A1, COL19A1, CORO1C, COX15, COXFA4L3, CPEB4, CPXM1, CREBZF, CRK, CSN1S1, CTNNA3, CTNNBL1, CTNS, CYBRD1, DDX17, DDX27, DDX46, DFFA, DGKI, DHX9, DLX6, DMAP1, DOCK1, DPP10, DR1, DRG1, DSE, DTNBP1, DUS3L, EAF2, ECE1, EDEM3, EHD4, ELAVL2, EMC10, ENDOD1, ENKUR, EPB41L5, EPS15, ERAL1, ERBB4, ETS2, FABP7, FAF1, FAM135A, FAM174A, FAM3C, FANCD2, FARP2, FBXL4, FBXO5, FBXW11, FCER1G, FCHSD2, FGF12, FGFR1, FKBP15, FLAD1, FLOT2, FSTL5, GABBR2, GAL3ST2, GALK1, GARNL3, GART, GASK1B, GBA2, GCLC, GLS, GNAL, GPN2, GPN3, GPNMB, GPRC5C, GRM7, GSDMA, GSE1, GTF2F2, GTF2H4, GUCA2A, HECW1, HERC2, HGH1, HHAT, HIF1A, HPD, HS3ST3A1, HSD17B1, HSH2D, HTR2A, HYI, IBSP, IDH3G, IER5, IFT25, IGF2BP3, IL17D, ILRUN, INPP4B, INSM1, IQCC, IRF7, IRS4, ITGB4, ITIH1, ITIH3, ITLN2, IWS1, JMJD1C, KCNG1, KCNIP4, KCTD21, KERA, KIAA0930, KLF13, KLF15, KLF5, KLHL36, LEPR, LIF, LMNTD1, LRCH4, LRIG1, LRP1B, LRRC58, LTBP1, LYPLA2, M1AP, MACROH2A1, MAGI1, MANBAL, MAP1B, MAP3K11, MAP4, MAP4K3, MAPKBP1, MARCO, MBP, MBTPS1, MCM5, MED14, METAP1, MEX3C, MFAP3L, MIB1, MICU2, MISO1, MMP9, MRPS9, MSMO1, MTR, MYD88, MYH1, MYO3B, NAV1, NBEAL1, NEK6, NELFA, NFATC2IP, NHLRC2, NIBAN1, NMBR, NOS1AP, NOS2, NPAS3, NR1I2, NR2F1, NR3C2, NR6A1, NTNG1, NUDT13, ODF2L, OGDHL, OLFM1, OPRL1, OPTC, OR8U9, ORAI1, OS9, OXR1, PABIR1, PABPC5, PAX2, PCBP3, PCK2, PCM1, PDE1A, PDE1B, PDE4D, PDGFD, PDLIM1, PDLIM7, PDS5B, PDZK1IP1, PGM1, PHC1, PHKA1, PIGF, PIGK, PIGP, PIKFYVE, PJA2, PLK3, PLPP1, PLTP, POC1B, POU1F1, PPFIA2, PPM1E, PPP2R5C, PPRC1, PRC1, PRELID3B, PRKAA1, PRKCA, PROKR1, PSAP, PSD4, PSG2, PTPRN2, RABL6, RAD54B, RALGDS, RARS2, RBBP4, RBP7, RCL1, RCOR3, RDX, RERE, RGMA, RMDN2, RNF180, RNF187, RNF31, ROGDI, RPLP1, RPRD1B, RRM2B, SAA4, SAMTOR, SARM1, SART3, SATB1, SBSN, SCAF1, SDS, SEC61G, SEC63, SEMA6A, SEMA6C, SENP6, SERPINA3, SERTAD2, SFTPD, SGCE, SGPP1, SHPK, SIDT1, SIGLEC5, SIK2, SLC16A12, SLC23A1, SLC25A16, SLC25A22, SLC2A2, SLC37A3, SLC44A2, SLIT2, SLIT3, SMAD4, SMAD5, SNX9, SORBS2, SP3, SPAG5, SPAG7, SPATA6, SPDYA, SPOCK3, SPSB4, SRD5A2, SREK1, SRPX2, SSTR2, ST14, STAU2, STK17A, STK38L, STXBP3, SUMF1, SUZ12, SYN2, TCERG1L, TFEB, TFPI, TGFB1, TGFBRAP1, TGM3, THRAP3, THUMPD2, TICAM2, TMEM150A, TMEM165, TMEM181, TMEM63A, TMEM70, TMIE, TOX, TRAPPC12, TRAPPC9, TREX1, TRHDE, TRMT6, TRO, TRPM3, TSPAN5, TSR1, TTC21B, TTC7B, TTN, TULP4, TUT4, TWSG1, TXNRD1, UBA6, UBE2K, UBE2U, UBQLN1, UBR3, UBR5, UCK2, UCKL1, UFL1, UGT2B11, ULK2, USP45, UST, VAV2, VCPIP1, VIRMA, VPS13A, VPS72, WASHC4, WASHC5, WEE1, WNT5B, XIRP2, ZBTB1, ZBTB21, ZCCHC7, ZDHHC22, ZHX3, ZIC4, ZIM2, ZNF281, ZNF568, ZNF677, ZNRF3, ZPBP, ZYG11B
Column: 12864_2013_6062_MOESM1_ESM.xls-Dataset_1_transcripts_p_0_05-Unnamed_1
Caption: indeed elicit different transcriptomic responses within the oviduct (Figure 2A). Around 2% of transcripts (50**1**)  Additional file 1: List of candidate transcripts differentially expressed in the oviduct in the presence of Y-bearing spermatozoa compared to X-bearing spermatozoa (P-value < 0.05). (XLS 152 KB)

Genes (432): ABCB1, ABCB11, ABHD18, ABLIM2, ABRA, ACP2, ACSBG1, ACTR10, ADAMTS20, ADCY9, ADGB, ADGRV1, ADH1A, ADIPOQ, AGO2, AJAP1, ALDH1L1, ALPG, ALX4, ANKFY1, ANKRD2, ANKRD40, ANKRD49, AQP2, ARFGEF1, ARID1B, ARID5B, ARMH3, ARPP21, ATG16L2, ATG5, ATM, ATOSA, ATP11B, ATP1A2, ATP1B2, ATP7A, ATRIP, AUTS2, AZIN1, B3GLCT, B3GNT5, BAALC, BBX, BCAT2, BMP4, BRAT1, BTF3L4, BTK, C21orf91, C5AR1, C5orf15, CA11, CACNA1B, CADM1, CAPZB, CASD1, CCDC110, CCDC178, CCL8, CCNA1, CCT4, CD55, CDC27, CDC73, CDKAL1, CDKN1B, CDKN2AIP, CERKL, CFAP53, CHD9, CHMP1A, CLCA1, CLDN10, CLPX, CLSPN, CMKLR2, CNBP, CNKSR3, CNOT4, CNTRL, COL11A1, COL19A1, CORO1C, COX15, COXFA4L3, CPEB4, CPXM1, CREBZF, CRK, CSN1S1, CTNNA3, CTNNBL1, CTNS, CYBRD1, DDX17, DDX27, DDX39B, DDX46, DFFA, DGKI, DHX9, DLX6, DOCK1, DPP10, DR1, DRG1, DSE, DTNBP1, DUS3L, EAF2, ECE1, EDEM3, EHD4, ELAVL2, EMC10, ENDOD1, ENKUR, EPB41L5, EPS15, ERAL1, ERBB4, ETS2, FABP7, FAF1, FAM135A, FAM174A, FAM3C, FANCD2, FARP2, FBXL4, FBXW11, FCER1G, FCHSD2, FGF12, FGFR1, FKBP15, FLAD1, FLOT2, FSTL5, GABBR2, GAL3ST2, GALK1, GART, GASK1B, GBA2, GCLC, GLS, GNAL, GPN2, GPN3, GPNMB, GPRC5C, GRM7, GSDMA, GSE1, GTF2F2, GUCA2A, HECW1, HERC2, HHAT, HIF1A, HPD, HS3ST3A1, HSD17B1, HSH2D, HTR2A, HYI, IBSP, IDH3G, IER5, IFT25, IGF2BP3, IL17D, ILRUN, INPP4B, INSM1, IQCC, IRF7, IRS4, ITGB4, ITIH1, ITIH3, ITLN2, IWS1, JMJD1C, KCNG1, KCNIP4, KCTD21, KERA, KIAA0930, KLF13, KLF15, KLF5, KLHL36, LEPR, LIF, LMNTD1, LRCH4, LRIG1, LRP1B, LRRC58, LTBP1, LYPLA2, M1AP, MACROH2A1, MANBAL, MAP1B, MAP3K11, MAP4, MAP4K3, MAPKBP1, MARCHF3, MARCO, MBP, MBTPS1, MCM5, MED14, METAP1, MEX3C, MFAP3L, MIB1, MICU2, MISO1, MMP9, MRPS9, MSMO1, MTR, MYD88, MYH1, MYO3B, NAV1, NBEAL1, NEK6, NELFA, NFATC2IP, NHLRC2, NIBAN1, NMBR, NOS1AP, NOS2, NPAS3, NR1I2, NR2F1, NR3C2, NR6A1, NTNG1, NUDT13, ODF2L, OGDHL, OLFM1, OPRL1, OPTC, OR8U1, OS9, OXR1, PABIR1, PABPC5, PAX2, PCBP3, PCK2, PCM1, PDE1A, PDE1B, PDE4D, PDGFD, PDLIM1, PDLIM7, PDS5B, PDZK1IP1, PEG3, PGM1, PHKA1, PIGF, PIGK, PIGP, PJA2, PLK3, PLPP1, PLTP, POC1B, POU1F1, PPFIA2, PPM1E, PPP2R5C, PPRC1, PRC1, PRELID3B, PRKAA1, PRKCA, PROKR1, PSAP, PSD4, PTPRN2, RABL6, RAD54B, RALGDS, RARS2, RBBP4, RBP7, RCL1, RCOR3, RDX, RERE, REXO5, RGMA, RMDN2, RNF180, RNF187, RNF31, ROGDI, RPLP1, RPRD1B, RRM2B, SAA4, SAMTOR, SARM1, SART3, SATB1, SBSN, SCAF1, SDS, SEC61G, SEC63, SEMA6A, SEMA6C, SENP6, SERPINA3, SERTAD2, SFTPD, SGCE, SGPP1, SHPK, SIDT1, SIK2, SLC16A12, SLC23A1, SLC25A16, SLC25A22, SLC2A2, SLC37A3, SLC44A2, SLIT2, SLIT3, SMAD4, SMAD5, SNX9, SORBS2, SP3, SPAG5, SPAG7, SPATA6, SPDYA, SPOCK3, SPSB4, SREK1, SRPX2, SSTR2, ST14, STAU2, STK17A, STXBP3, SUMF1, SUZ12, SYN2, TCAF1, TCERG1L, TFEB, TFPI, TGFB1, TGFBRAP1, TGM3, THRAP3, THUMPD2, TMED7, TMEM150A, TMEM165, TMEM181, TMEM63A, TMEM70, TMIE, TOX, TRAPPC12, TRAPPC9, TRHDE, TRMT6, TRO, TRPM3, TSPAN5, TSR1, TTC21B, TTC7B, TTN, TULP4, TUT4, TWSG1, TXNRD1, UBA6, UBE2K, UBE2U, UBQLN1, UBR3, UBR5, UCK2, UCKL1, UFL1, ULK2, USP45, UST, VAV2, VCPIP1, VIRMA, VPS13A, VPS72, WASHC4, WASHC5, WEE1, WNT5B, XIRP2, ZBTB1, ZBTB21, ZCCHC7, ZDHHC22, ZFC3H1, ZHX3, ZIC4, ZNF281, ZNF568, ZNF677, ZNRF3, ZPBP, ZYG11B
Column: 12864_2013_6062_MOESM1_ESM.xls-Dataset_1_transcripts_p_0_05-Unnamed_2

Genes (27): CDC27, CNOT4, CTNNBL1, DDX46, EDEM3, FANCD2, FBXW11, GTF2F2, HERC2, MBTPS1, MCM5, OS9, PABPC5, PPP2R5C, RAD54B, RARS2, RCL1, RPLP1, SEC61G, SEC63, TREX1, UBA6, UBE2K, UBE2U, UBQLN1, UBR5, ZCCHC7
Column: 12864_2013_6062_MOESM2_ESM.xls-Genetic_Information-Unnamed_2
Caption: and catabolism. The results of all data pathways classification are available in Additional file **2**  Additional file 2: Transcripts modulated by X and Y-chromosome bearing spermatozoa organized into functional categories according to KEGG database. (XLS 102 KB)

Genes (43): ACP2, ACSBG1, ADCY9, ADH1C, ALDH1L1, ALPG, B3GLCT, B3GNT5, BCAT2, COX15, DGKI, DSE, FLAD1, GALK1, GART, GCLC, GLS, HPD, HS3ST3A1, HSD17B1, HYI, IDH3G, INPP4B, LYPLA2, MSMO1, MTR, NOS2, OGDHL, PCK2, PDE1A, PDE1B, PDE4D, PGM1, PIGF, PIGK, PIGP, PLPP1, RRM2B, SDS, SGPP1, UCK2, UCKL1, UST
Column: 12864_2013_6062_MOESM2_ESM.xls-Metabolism-Unnamed_2

Genes (61): ABCB1, ABCB11, ABLIM2, ACSBG1, ADCY9, ADIPOQ, AQP2, ATG5, ATP1A2, ATP1B2, ATP7A, BTK, C5AR1, CACNA1B, CCL8, CCNA1, CD55, CDC27, CLCA1, CLDN10, COL11A1, CRK, CTNNA3, CYBRD1, ETS2, FABP7, FBXW11, FCER1G, FLOT2, GABBR2, GLS, GNAL, GRM7, IRF7, IRS4, LEPR, MMP9, MYD88, NR3C2, NTNG1, OR8U9, PCK2, PDE1A, PHKA1, PLPP1, PLTP, PPP2R5C, PRKAA1, PRKCA, SEMA6A, SEMA6C, SLC23A1, SLC2A2, SLIT2, SLIT3, SPDYA, SSTR2, TFPI, TGFB1, VAV2, WNT5B
Column: 12864_2013_6062_MOESM2_ESM.xls-Organismal_System-Unnamed_2

Genes (46): ABCB1, ABCB11, ADCY9, BMP4, C5AR1, CACNA1B, CADM1, CCL8, CDKN1B, CLDN10, COL11A1, CRK, DGKI, ERBB4, FBXW11, FGF12, FGFR1, GABBR2, GNAL, GRM7, HIF1A, HTR2A, IBSP, INPP4B, ITGB4, LEPR, LIF, LTBP1, MAP3K11, MAP4K3, NMBR, NOS2, OPRL1, PDE1A, PDE1B, PDGFD, PHKA1, PPP2R5C, PRKAA1, PRKCA, SMAD4, SMAD5, SSTR2, TGFB1, ULK2, WNT5B
Column: 12864_2013_6062_MOESM2_ESM.xls-Enviromental_Information-Unnamed_2

Genes (46): ACP2, ADCY9, ATG5, ATM, CCNA1, CDC27, CDKN1B, CLDN10, COL11A1, CRK, CTNNA3, CTNS, DFFA, DOCK1, EHD4, EPS15, ERBB4, FARP2, FBXW11, FGF12, FGFR1, HTR2A, IBSP, ITGB4, MARCO, MCM5, MYD88, MYH1, NOS2, PDGFD, PPP2R5C, PRKAA1, PRKCA, PSAP, PSD4, RDX, RRM2B, SEC61G, SFTPD, SMAD4, SPDYA, SUMF1, TGFB1, ULK2, VAV2, WEE1
Column: 12864_2013_6062_MOESM2_ESM.xls-Cellular_processes-Unnamed_2

Paper: PMC4035082
